Source: Rummagene, which extracts columns of genes from supplementary tables. Genes are given as human symbols even where the study used another organism, and not in the table's order.

Genes (7): ATP5PF F2 F3 F5 F7 F8 F9
Column: dddt-16-1531.nxml--Formulation
Caption: were prepared from the screened oil phase and Smix according to different weight ratios (**Table 1**)  Composition of the IVA-SNEDDS Formulations and Evaluation ParametersCentrifugation CycleF1F2F3F4F5F6F7F8F9

Paper: PMC9143795
